Paper: PMC10228348
Gene lists read by software from the paper's tables and supplementary files (Rummagene). Names were converted to human gene symbols, whatever the organism studied; row order is not kept.

Column: NIHMS1898361-supplement-Table_S4.xlsx-LISA_top_500_DiffBind-LISA_top_500_DiffBind; NIHMS1898361-supplement-Table_S4.xlsx-LISA_diff_48h_upyoung-LISA_diff_48h_upyoung; NIHMS1898361-supplement-Table_S4.xlsx-LISA_diff_96h_upyoung-LISA_diff_96h_upold; NIHMS1898361-supplement-Table_S4.xlsx-LISA_diff_120h_upyoung-LISA_diff_120h_upold
Genes (518): ACTB, AEBP2, AFF3, AFF4, AHR, AICDA, AR, ARID1A, ARID3A, ASCL1, ASCL2, ASH1L, ASH2L, ATF2, ATF3, ATF4, ATF7, ATF7IP, ATOH1, ATRX, AURKB, AUTS2, BACH2, BARX1, BATF, BATF3, BAZ1A, BAZ1B, BCL11A, BCL3, BCL6, BHLHE40, BMAL1, BMI1, BRCA1, BRD2, BRD3, BRD4, BRWD1, CAPG, CBFB, CBX2, CBX3, CBX5, CBX7, CBX8, CDK7, CDK8, CDK9, CDX2, CEBPA, CEBPB, CEBPG, CHD1, CHD2, CHD4, CHD7, CHD8, CHRM2, CLEC4F, CLK1, CLOCK, CREB1, CREBBP, CRX, CRY1, CRY2, CSTF3, CTCF, CTCFL, CTNNB1, CTR9, CUX2, CXXC1, DAXX, DDIT3, DDX5, DICER1, DMC1, DMRT1, DMRTB1, DNMT3A, DNMT3B, DNMT3L, DPPA2, DPY30, DZIP3, E2F1, E2F3, E2F4, E4F1, EBF1, EED, EGR1, EGR2, EHF, EHMT2, ELF1, ELF5, ELK1, ELK3, ELK4, ELL, ELL2, ELL3, EOMES, EP400, EPOP, ERCC3, ERF, ERG, ESR1, ESRRA, ESRRB, ETS1, ETS2, ETV2, ETV6, EZH1, EZH2, FEZF2, FGFR1, FLI1, FOS, FOSB, FOSL2, FOXA1, FOXA2, FOXD3, FOXK1, FOXL2, FOXO1, FOXO3, FOXP3, GABPA, GATA1, GATA2, GATA3, GATA4, GATA6, GFI1, GFI1B, GLI1, GLI3, GPS2, GRHL2, GRHL3, GRIP1, GSK3B, GTF2A1, GTF2B, GTF2E2, GTF2F1, H1-0, H1-3, H2AX, H2AZ1, H3-3B, HAND1, HCFC1, HDAC1, HDAC2, HDAC3, HELLS, HEXIM1, HEY1, HEY2, HIF1A, HIRA, HMGA2, HNF1B, HNF4A, HNRNPL, HOPX, HOXA9, HOXB4, HOXC9, HRAS, HSF1, HSF2, IKZF1, IKZF2, IKZF3, ING1, INO80, INSM1, IRF1, IRF3, IRF4, IRF7, IRF8, ISL1, JARID2, JMJD6, JUN, JUNB, JUND, KANSL3, KAT2B, KAT5, KAT8, KDM1A, KDM2A, KDM2B, KDM3A, KDM4A, KDM4B, KDM4C, KDM4D, KDM5A, KDM5B, KDM5C, KDM6A, KDM6B, KLF1, KLF15, KLF3, KLF4, KLF5, KMT2A, KMT2B, KMT2C, LBR, LDB1, LHX2, LHX3, LMO2, LUZP1, LYL1, MAF, MAFA, MAFF, MAFK, MAPK8, MAX, MAZ, MBD1, MBD2, MBD3, MBD4, MCRS1, MECP2, MED1, MED12, MED23, MEF2A, MEF2C, MEF2D, MEIS1, MEN1, MITF, MLLT3, MRTFA, MRTFB, MSL1, MSL2, MSX1, MTA2, MTF2, MTOR, MXI1, MYB, MYBL1, MYC, MYCN, MYF5, MYO1C, MYOD1, MYOG, MZF1, NANOG, NBN, NCAPD3, NCOA1, NCOA2, NCOA3, NCOR1, NCOR2, NELFA, NELFB, NELFE, NEUROD1, NEUROD2, NFATC1, NFATC2, NFE2, NFE2L2, NFIB, NFIC, NFIL3, NFYA, NFYB, NFYC, NIPBL, NKX2-1, NKX2-5, NKX3-1, NKX3-2, NKX6-1, NLRC5, NLRP3, NOTCH1, NPAS2, NPAS4, NR0B1, NR0B2, NR1D1, NR1D2, NR1H2, NR2F2, NR3C1, NR4A1, NR5A2, NR6A1, NRF1, NSL1, NUCKS1, OGT, OLIG2, ONECUT1, OTX2, OVOL2, PARP1, PARP14, PAX3, PAX5, PAX6, PAX7, PAXIP1, PBX1, PDX1, PER1, PER2, PHC1, PHF19, PHF20, PHOX2A, PITX1, PKNOX1, POLR2B, POLR3A, POLR3D, POLR3G, POLR3GL, POU2F1, POU3F1, POU3F2, POU3F3, POU5F1, PPARA, PPARG, PPARGC1A, PRDM1, PRDM14, PRDM16, PRDM4, PRDM5, PRDM9, PSMB1, PTF1A, PWP1, RAD21, RAD23B, RAD51, RAG1, RAG2, RAP1A, RARA, RARG, RB1, RBBP5, RBFOX2, RBPJ, RBPJL, RCOR1, REL, RELA, RELB, REPIN1, REST, RFX1, RFX2, RFX3, RFX5, RFX6, RNF2, RORA, RORC, RUNX1, RUNX2, RUNX3, RUVBL1, RXRA, RXRG, RYBP, SATB1, SATB2, SCML2, SETDB1, SFMBT1, SIN3A, SIN3B, SIRT1, SIRT6, SIX2, SIX4, SLC5A5, SMAD1, SMAD2, SMAD3, SMAD4, SMARCA4, SMARCA5, SMARCC2, SMC1A, SMC3, SMC5, SMCHD1, SOX10, SOX11, SOX17, SOX2, SOX3, SOX4, SOX6, SOX9, SP1, SPI1, SPIB, SPNS1, SRC, SREBF1, SRF, SRSF1, SRSF2, SS18, STAG1, STAG2, STAT1, STAT2, STAT3, STAT4, STAT5A, STAT5B, STAT6, SUMO1, SUMO2, SUPT5H, SUPT6H, SUV39H1, SUV39H2, SUZ12, TAF1, TAF3, TAF7L, TAF9B, TAL1, TBP, TBX19, TBX20, TBX21, TBX3, TBX5, TBXT, TCF12, TCF4, TCF7, TCF7L1, TDG, TEAD2, TEAD4, TEC, TET1, TET2, TET3, TFAP2A, TFAP2C, TFCP2, TFE3, TGIF1, TGIF2, THAP11, THRA, THRB, TMPRSS4, TNFSF11, TNNI2, TOP2A, TOP2B, TP53, TRIM28, TRIM33, TRIM63, TWIST1, UBTF, USF1, USF2, USP16, UTF1, VDR, WDR5, WT1, YAP1, YY1, ZBTB17, ZC3H11A, ZFP42, ZFP57, ZFPM1, ZFX, ZIC2, ZIC3, ZKSCAN1, ZMIZ1, ZNF143, ZNF322, ZNF335, ZNF384
